Gene lists read by software from the paper's tables and supplementary files (Rummagene). Names were converted to human gene symbols, whatever the organism studied; row order is not kept.

Genes (6): ACTB, GHR, HPRT1, IGFBP3, PPARG, TBP
Column: KADI_A_2148886_SM1747.docx-6-Symbol
Caption: Supplemental Material  Click here for additional data file

Paper: PMC9683049
